Paper: PMC7859476
Source: Rummagene, which extracts columns of genes from supplementary tables. Genes are given as human symbols even where the study used another organism, and not in the table's order.

Column: ol-21-03-12482.nxml--A_Top_10_hypermethylated_genes
Caption: methylation-driven genes associated with risk score subtypes were screened via the MethylMix R package (**Table II**)  Methylation-driven genes associated with risk score subtypes of hepatocellular carcinomaGeneFMO3RBP5AKR7LSLC2A2SLC27A2CFHR5CD14ACADLSERPINC1APOC3B, Top 10 hypomethylated genesSP5BMP4FOXD3EVI2AZNF702PFOXE1LRFN4AIM2LTC4STMEFF1
Genes (19): FOXD3 TMEFF1 SLC2A2 AKR7L LRFN4 CFHR5 FOXE1 BMP4 FMO3 SERPINC1 AIM2 APOC3 SLC27A2 ACADL EVI2A SP5 LTC4S CD14 RBP5
